Paper: PMC4683959
Gene lists read by software from the paper's tables and supplementary files (Rummagene). Names were converted to human gene symbols, whatever the organism studied; row order is not kept.

Column: 13020_2015_Article_66.nxml--Gene
Caption: connected hubs of both pathway-gene and PPI networks revealed 10 high degree genes (Table **4**)  Foldchange and degree of Dif-genePDGFraPDGFrbPDGFbPDGFdCOL1A1COL1A2COL5A2ITGA5THBS1IL1R1
Genes (6): IL1R1, THBS1, COL5A2, COL1A2, COL1A1, ITGA5
